Gene lists read by software from the paper's tables and supplementary files (Rummagene). Names were converted to human gene symbols, whatever the organism studied; row order is not kept.

Genes (11): ADAMTS10, ADAMTS13, ADAMTS15, ADAMTS18, ADAMTS19, ADAMTS2, ADAMTS20, ADAMTS3, ADAMTS6, ADAMTS7, ADAMTS8
Column: v1.xml-Table_1-Gene

Paper: PMC3058631
